Source: Rummagene, which extracts columns of genes from supplementary tables. Genes are given as human symbols even where the study used another organism, and not in the table's order.

Genes (12): POLR2L POLR1D POLR1F POLR2H POLR1C POLR1G POLR1E POLR2E RPA2 POLR2K POLR2F POLR1A
Column: KRNB_19_2022293.nxml--Eukarya
Caption: components and several peripheral subcomplexes–the RPC8-RPC9 stalk, the RPC3-RPC6-RPC7 heterotrimer and the RPC4-RPC5 heterodimer (**Table 1**)  Subunits of archaea, yeast and human RNA polymerasesC160RPC2RPAC1RPAC2RPABC1RPABC2RPABC3RPABC4RPABC5RPC10N-Zn-ribbonRPC10C-Zn-ribbonC17RPC8C53RPC5C82RRC6RRC7

Genes (10): POLR2I POLR2C POLR2K POLR2L POLR2J POLR2B POLR2F POLR2G POLR2E POLR2H
Column: KRNB_19_2022293.nxml--Unnamed_4

Genes (12): POLR3H POLR1D POLR2K POLR3A POLR2F POLR3K POLR1C POLR3E POLR3B POLR2H POLR2L POLR2E
Column: KRNB_19_2022293.nxml--Unnamed_6

Paper: PMC8837262
